Gene lists read by software from the paper's tables and supplementary files (Rummagene). Names were converted to human gene symbols, whatever the organism studied; row order is not kept.

Genes (92): AADAT ACTB AHR B2M C4BPA CALR CCL20 CD3E CD74 CLDN1 CLDN12 CLDN15 CLDN16 CLDN2 CLDN3 CLDN4 CLDN7 CPSF1 CTNNA1 CTNNB1 CXCL8 DLG1 FGFR4 FN1 FOXP3 GAPDH GOT2 GPBAR1 GUCA2B HAAO HNMT HRH1 HRH2 IDO1 IDO2 IFIT3 IFNG IL10 IL13 IL15 IL17A IL1B IL2RA IL4 IL6 KITLG KMO KYAT3 KYNU MAGI1 MAPKAPK5 MKNK2 MPP7 MYLK NECTIN3 NHERF4 NR1H4 OCLN P2RY4 PALS1 PATJ PPP1CB PPP2R5C PRG2 QPRT RBP2 SLC10A2 SLC6A4 SLC9A1 SOS1 TDO2 TFF1 TGFB1 TJP1 TJP2 TJP3 TLR1 TLR2 TLR3 TLR4 TLR5 TLR6 TLR7 TLR8 TLR9 TNF TNFSF14 TNFSF15 TPH1 TPSAB1 TPSB2 VIP
Column: PHY2-5-e13170.nxml--Gene_symbol
Caption: IBS‐D, we quantified changes from baseline in the expression of 90 candidate genes (Table **4**)  Fold up (+) or down (−) regulation for 90 genes of interest (Q‐values all P = NS)C4BPACCL20CLDN1FGFR4FN1GPBAR1GUCA2BIFIT3NR1H4OCLNP2RY4PDZD3RBP2SLC6A4SLC10A2TFF1TJP1TNFSF15VIPIFNGMYLKSLC9A1CALRCD3ECD74CLDN12CLDN15CLDN16CLDN2CLDN3CLDN4CLDN7CPSF1CTNNA1CTNNB1DLG1FOXP3HAAOHNMTHRH1HRH2IDO1IDO2IL10IL13IL1BIL2RAIL6IL8IL4IL17AIL15INADLCCBL2AADATGOT2KITLGKMOKYNUMAGI1MPP5MPP7PPP1CBPPP2R5CPRG2PVRL3QPRTTDO2TGFB1TJP2TJP3TLR1TLR2TLR3TLR4TLR5TLR6TLR7TLR8TLR9TNFTNFSF14TPH1TPSAB1TPSB2AHRSOS1MAPKAPK5MKNK2B2MACTBGAPDHHGDC

Paper: PMC5350178
